Paper: PMC3237826
Source: Rummagene, which extracts columns of genes from supplementary tables. Genes are given as human symbols even where the study used another organism, and not in the table's order.

Column: v1.xml-Table_I-Unnamed_1
Genes (8): CXCL10, CXCL11, CXCL12, CXCL8, EGLN3, IL6, MIF, VEGFA

Column: v1.xml-Table_II-Unnamed_1
Genes (5): CCR4, CCR6, IL10, IL17A, KLRB1
